Paper: PMC7927600
Source: Rummagene, which extracts columns of genes from supplementary tables. Genes are given as human symbols even where the study used another organism, and not in the table's order.

Column: fonc-10-626836.nxml--Interactors
Caption: to be a direct biological inhibitor of FOXM1 by affecting its transactivation capabilities (202). **Table 2**  List of various interacting partners of Forkhead transcription factor M1 (FOXM1)APCcdh1, cdc27 subunitβ-cateninCDC25AEPS8FBXO31FBXW7GSK3AHIPK2HSP 70MELKMTDHNPMOTUB1P19ARFPHGDHPIN1PLK1Phosphorylate FOXM1 and increase its transcriptional activity and aids mitotic progression.PP2A/B55αRB1RNF168RNF8SIRT1SMAD 3SP1STAT3SUMO 1USP21USP5
Genes (22): APC CDC25A CDKN2A EPS8 FBXO31 FBXW7 GSK3A HIPK2 MELK MTDH NPM1 OTUB1 PHGDH PIN1 PLK1 RB1 RNF168 SIRT1 SP1 STAT3 USP21 USP5
